Paper: PMC3150620
Source: Rummagene, which extracts columns of genes from supplementary tables. Genes are given as human symbols even where the study used another organism, and not in the table's order.

Column: v1.xml-Table_1-Genes
Genes (5): BDNF, CREB1, ADARB1, ADARB2, ADAR
